Gene lists read by software from the paper's tables and supplementary files (Rummagene). Names were converted to human gene symbols, whatever the organism studied; row order is not kept.

Genes (32): ACVR1C, ACVR2B, AKT2, BBS10, BMPR1B, CASK, CDK7, CDKL3, COP1, CYP19A1, EIF4E, ELP2, EMG1, GNB1L, GRK3, GRK4, H2BW1, HRAS, IFT122, PAFAH1B1, PPP2R1A, RAB33B, RAC1, RPS6KB1, RPS6KL1, SAT1, SPAST, TBK1, TIMM44, UBE2B, UFD1, VCP
Column: pgen.1006779.s001.xlsx-Sheet1-Complementing_Human_Genes
Caption: yeast paralogs, this resulted in a larger search space of 1060 human-yeast paralog pairs (**S1 Table**)  Human-yeast complementing paralogous pairs.(XLSX)  Click here for additional data file

Genes (7): CASK, CYP19A1, DHDDS, EMG1, IFT122, RAB33B, VCP
Column: pgen.1006779.s003.xlsx-Sheet1-Gene_Symbol
Caption: literature suggested “loss of function” for 16 and “gain of function” for only one (**S3 Table**)  35 human disease variants tested with FC Score.(LOF: loss of function, GOF: gain of function).(XLSX)  Click here for additional data file

Genes (278): AAAS, ABCA1, ABCC11, ABCC3, ACP5, ACTG1, ACVR1, ACVR1C, ACVR2B, ACVRL1, ADK, AFG3L2, AGXT, AIF1, AK2, AKT1, AKT2, AKT3, ALAS2, ALG12, ALG2, ALG9, AMHR2, AQP2, ATG16L1, ATG7, B4GALT7, BBS10, BCS1L, BMPR1B, BMPR2, BPGM, BRCA1, BTRC, BUB1B, CAMK4, CASK, CBR3, CCND1, CCT5, CDK4, CDK7, CDKL3, CFAP57, CHD3, CIB2, CILK1, CLK2, CMPK1, CNOT3, CNOT4, COG4, COP1, CORO1A, CPOX, CSNK1A1L, CSNK1D, CSNK1E, CSTF2T, CYP11B1, CYP17A1, CYP19A1, CYP1A1, CYP26B1, CYP27B1, CYP2A6, CYP2B6, CYP2C18, CYP2C9, CYP2E1, CYP2J2, CYP2W1, CYP3A4, CYP3A43, CYP3A5, CYP3A7, CYP4B1, CYP4F12, CYP4F2, CYP4V2, CYP7B1, DAB2IP, DAPK1, DAZ2, DDB2, DDOST, DHDDS, DNAAF4, DNAJB6, DNAJC19, DNAJC5, DNAJC6, DND1, DPAGT1, EIF2B1, EIF2B2, EIF2B4, EIF4E, ELAVL2, ELP2, EMG1, EXOC4, EXOC8, FBXW11, FBXW7, FKBP6, FKBPL, FXN, GADD45B, GALNT12, GALNT3, GALNT9, GALNTL5, GAP43, GFER, GLE1, GNB1L, GNB5, GOT1, GPS1, GRK3, GRK4, H2BW1, HCN4, HPGD, HRAS, HSD11B1, HSD17B1, HSD17B10, HSD17B2, HSD17B3, HSD17B4, HSFY1, HSPA1B, HSPA8, HSPA9, HSPD1, IFT122, IFT80, IGF2BP2, IMMP2L, IQGAP3, IRAK3, IRAK4, ITSN2, KYNU, LMX1B, MAGEE2, MAK, MAPK10, MAPKAPK2, MCFD2, MCPH1, MVK, MYB, MYH9, MYL3, MYLK2, MYO18B, MYO1C, MYO1F, MYO6, MYOF, NCF2, NDUFA11, NDUFA8, NEK8, NLRP7, NSDHL, NSUN2, NT5E, NUP62, OBSCN, ORC4, PAFAH1B1, PAK5, PANK2, PDPK1, PEX7, PGAM2, PGK1, PHKG2, PIGA, PIGM, PIGN, PIGO, PIGV, PIK3R4, PIKFYVE, PLCG2, POLE2, POLR1D, PPP2R1A, PRKCB, PRKCH, PRPF6, PSAT1, PSMB8, PSMB9, PTGIS, QDPR, RAB23, RAB27A, RAB28, RAB29, RAB33B, RAB39B, RAB7A, RAC1, RAPSN, RBM15, RBM28, RDH12, RDH5, RIMS3, ROCK2, RPGR, RPL35A, RPS6KA3, RPS6KB1, RPS6KL1, SART3, SAT1, SCAP, SDHC, SECISBP2, SMARCC2, SMC1B, SMPD1, SNAP29, SNRK, SNRPN, SPAST, SPG7, SRCAP, STK10, STK32A, STK4, STRN, STX11, STXBP1, STXBP3, SUMO1, SUMO4, SYT11, SYT2, SYTL5, TAF15, TBK1, TBL1Y, TBXAS1, TFB1M, TGFBR2, TIMM44, TMEM135, TNFAIP2, TPI1, TRIB1, TRIB3, TSEN2, TSSK4, UBE2B, UBE2I, UFD1, UNKL, UROD, UROS, UTP4, VCP, VRK1, WASF3, WDFY3, WNK1, WWOX, YARS1, YARS2, ZC3H3, ZMYND11
Column: pgen.1006779.s002.xlsx-Sheet1-Symbol_HGMD_OMIM
Caption: 1060 Human-yeast homologous pairs tested.(XLSX)  Click here for additional data file

Genes (94): AFG2A, ALG1, APOBEC3G, AQP9, AURKB, BDP1, BET1, CCL1, CCT2, CCT3, CCT4, CCT5, CCT6A, CCT7, CCT8, CDC20, CDC34, CDC42, CDC7, CDK7, CETN3, CHCHD4, CIAO1, CNOT2, COG4, DNAJC19, DPAGT1, DPM1, EEF1A1, EMG1, EXOC3, EXOC4, EXOC8, EYA1, FBXW7, GLE1, GNPNAT1, GUK1, HSF1, HSPD1, KCNH2, LSM4, LSM8, MLST8, NFS1, NHP2, NOP2, NRDC, NSMCE3, ORC4, PAK1IP1, PGK1, PIGN, PIGZ, PLRG1, POLR2J, PREB, PSMC1, PSMC2, PSMC4, PSMC5, RAB1A, RPL30, RRP9, SCFD1, SDHC, SEC13, SH2D3A, SMC1A, SNRPD1, SNRPD2, SNRPD3, SNU13, SOX9, SPTLC1, SPTLC2, SUMO1, TBL1XR1, TCP1, TIMM17A, TIMM22, TIMM44, TPI1, TRAF3IP2, TSEN2, TSEN34, TTC4, UBE2I, UFD1, USP6, UTP18, UTP4, WBP1, WDR82
Column: pgen.1006779.s002.xlsx-Sheet1-Gene_name
Caption: 1060 Human-yeast homologous pairs tested.(XLSX)  Click here for additional data file

Genes (344): AARS1, ABCD1, ABCD2, ABCF2, ABHD5, ACAT1, ACO1, ACSBG1, ACSL1, ACSL3, ACSL4, ACSL5, ACSL6, ADSL, AFG3L2, AGXT, AK1, AKR1B1, ALAD, ALDH2, ALDH3A2, ALDH4A1, ALG1, ALG10B, ALG12, ALG9, ARF1, ARF4, ARF5, ARF6, ATP2C1, ATP6V1B1, ATP7A, ATP7B, ATPAF2, BCS1L, BLM, BYSL, CALM3, CARS1, CBS, CCNH, CCT2, CDC123, CDC42, CDIPT, CDK2, CHEK2, CIAO1, CIAPIN1, CLN3, CMPK1, CNBP, CNDP2, COPG1, COQ2, COQ4, COQ6, COQ8A, COX10, CPOX, CRCP, CYCS, CYP51A1, DCAKD, DCP2, DDIT3, DDOST, DDX39A, DDX39B, DDX3X, DHDDS, DHFR, DHODH, DHPS, DHX15, DIMT1, DIS3, DLD, DNA2, DNAJA2, DNAJB11, DOLK, DPAGT1, DPM1, DR1, DUT, EBP, EEF1B2, EIF2B1, EIF2B2, EIF2S1, EIF3G, EIF4A3, EIF5, EIF5B, EIF6, ELAC2, ELP4, EMC4, EMG1, ERCC2, EXO1, EXOSC2, EXOSC4, EXOSC9, FDFT1, FDX2, FECH, FEN1, G6PD, GCH1, GCK, GDI1, GFER, GFPT2, GLRX5, GLUL, GNB5, GNL2, GNPNAT1, GPAA1, GSK3B, GSS, GTPBP4, HARS1, HCCS, HINT1, HLCS, HMBS, HMGCR, HSCB, HSD17B4, HSP90AA1, HSP90AB1, HSPD1, ISCU, KARS1, KAT5, KDSR, KRR1, LARS1, LARS2, LETM1, LIG1, LLGL1, LPIN1, LPIN2, LPIN3, LSM4, LSM5, LSS, MLH1, MLST8, MNAT1, MPC1, MPV17, MRPL12, MSMO1, MTHFR, MTO1, MTREX, MVD, MVK, NAF1, NAT10, NCS1, NDC80, NDOR1, NF1, NHP2, NIP7, NMD3, NOL6, NOP10, NOP2, NSDHL, NSUN2, NUF2, NUTF2, NXF1, OAT, ORMDL3, OSGEP, PAM16, PAPSS2, PARL, PDPK1, PFKM, PFN4, PGK1, PGM3, PI4KB, PIF1, PIGA, PIGB, PIGF, PIGL, PIGO, PIGV, PIGZ, PIN1, PINX1, PKLR, PMS2, PNP, POLB, POLD2, POLG, POLH, POLI, POLK, POLL, POLR1A, POLR2E, POLR2F, POLR2G, POLR2H, POLR2K, POLR2L, POLR3D, POLR3F, POLR3K, POP4, PPCS, PPP1R7, PRKCH, PSMA1, PSMA3, PSMA5, PSMA6, PSMB2, PSMB3, PSMC1, PSMC2, PSMC3, PSMC4, PSMC5, PSMC6, PSMD1, PSMD12, PSMD13, PSMD14, PSMD6, PSMD7, PYCR1, RABGGTB, RAD21, RAD50, RANGAP1, RANGRF, RARS2, RASA1, RBM28, RBX1, RCC1, RFC5, RFK, RFT1, RHOA, RPF1, RPF2, RPIA, RPL27A, RPL30, RPL5, RPLP0, RPN1, RPS13, RPS27A, RPS5, SBDS, SC5D, SCO1, SDHB, SEC13, SEC61G, SEC62, SGK1, SHQ1, SIRT1, SLC25A20, SLC25A3, SLC27A2, SLC27A4, SLC9B2, SLU7, SNRPD1, SNRPD2, SNRPE, SNRPF, SNU13, SNW1, SOD1, SOD2, SPG7, SPTLC1, SQLE, SRD5A3, SRPRA, SSRP1, STX16, STX5, SUGT1, SUMO1, TAF9, TBP, TECR, THG1L, TIMM22, TIMM8A, TMEM165, TOP1, TOP2A, TP53RK, TPI1, TPK1, TRAPPC1, TRAPPC2, TRMT112, TRMT5, TRMU, TRNT1, TTC4, TUFM, TXNL4A, UBE2A, UBE2I, UBE2K, UGP2, UNG, UROS, UTP15, VAPA, VDAC1, VTI1A, WARS1, WAS, YARS1, YIPF5, YKT6, YWHAE, ZMPSTE24, ZPR1
Column: pgen.1006779.s002.xlsx-Sheet2-CALM1
Caption: 1060 Human-yeast homologous pairs tested.(XLSX)  Click here for additional data file

Paper: PMC5466341
